Source: Rummagene, which extracts columns of genes from supplementary tables. Genes are given as human symbols even where the study used another organism, and not in the table's order.

Genes (1127): AKR1D1 BCAP29 VEZT PFKFB3 SLC35A5 SCO2 TPM1 RGCC MSMP ECPAS TM4SF18 CRADD LYPD6 GET1 PSPH CHST12 KANK1 NUDT15 LRATD2 TUBG1 FANCL NRP1 WSB1 JARID2 KLHL7 GMPPB CLEC2D SLC35C1 RPS9 VTA1 TAF15 PMEPA1 MYCT1 ANO6 PPP3CC BCKDHA SNTB2 SAMD4A ALG8 RAB5IF HMGXB4 ZFHX3 SOD2 EWSR1 EEIG2 DTWD1 MT1G TRIOBP TADA2B RUNX1 EEF1B2 VTI1B PLOD2 SEC31A PTGER4 PRCP POLE2 AASDHPPT NLRP8 RPS3A RRP1 IL7R MEGF6 IRS2 SRPK1 IL33R GBP4 CDK14 GPSM3 SEC22C PDGFC RHOJ HAGH C2CD4B FOXJ3 PRKAG1 PTPRK SHCBP1 TAOK2 CDK5 NOX4 LOX BLTP3B OSGIN2 NAGPA MRPL39 VCAN GTF2F2 LSM2 FBLN5 ROCK2 MYO10 TRAK2 GALM ADM PDIA4 RCAN1 TFB2M LFNG CPSF4 DYNLRB1 PLIN2 YIPF5 TUBB2B RARS1 PPCS RAB6A HLA-A UBALD2 FAM135A TSPAN5 TNFRSF4 PSME4 MRPS27 MPHOSPH10 PSMA4 CRYBB2 MCM6 NRIP3 COPS8 SELE UFM1 RCC2 PARP3 PHF20L1 PIGG PAWR BEX2 TMEM126B EOLA2 SLC20A1 FABP4 MSH3 WIPF1 TNFRSF21 EXT1 PMP22 MRPS33 USF2 GGH TULP4 CLPP FAM120A DPYSL3 TCF12 ANKRD46 ELP2 GINS4 SLC25A24 COASY EXOSC8 GJC1 RANBP6 RFTN1 H6PD OAZ2 H2AC18 C1orf74 COQ3 RPL17 TRIM5 TMEM38B IP6K2 C18orf21 SDE2 DDX21 RSAD1 UGDH GFPT1 OSBPL8 PKNOX2 YRDC RBSN CCR6 BRI3BP COX7C MGARP IER3 TMEM256 FAM117B STAT4 KCNH6 DNAJA2 ZMIZ1 ANGPTL4 NCOA7 FDFT1 ACOX1 GAPDH NUDCD2 XYLT1 PTPRR MMADHC TMEM50A MED23 NEDD9 KRCC1 LAMB1 PLEKHG1 MMGT1 CLPX CYRIB KYAT3 PGAM1 TSC22D1 PLAAT3 MED7 NRCAM PGAM5 RPL13A DKK1 TACC1 APEX1 SAPCD2 PLA2G4C DGUOK GMFB ARMCX1 TNFSF14 DARS1 AKAP10 ZNF816 PTPRE CLK2 ZNF792 GNL3 MASTL RAB27A MRPS35 SLC7A6 DNAJC12 RGS4 MRPL16 TBL2 TMEM216 FILIP1L TMEM14C PNPT1 LCMT2 SNAPC1 TNPO1 GALNT10 TXNDC17 EFR3A SOX17 MRTFB LIMS1 CARHSP1 SMARCAD1 RAB38 VCF1 MMP10 ZDHHC17 PSMD6 EEF1A1 RAMAC DESI1 DIS3L B3GALT4 ITGB1 FKBP14 ATP5F1C BRCA1 PTDSS2 RAB40B OCIAD2 UQCRC2 DHX29 FABP5 FMNL3 COX6C SCAF11 KCTD12 TFPI H4C3 PGM2 LPCAT2 FAR2 HNRNPLL MYRIP AKAP12 BRF2 LAMTOR1 CXCR4 HMBS SLC39A10 NUS1 UBE2N NIN LDHA SLC35F2 RFXANK ATP5PO CCNA2 PRKAR1A KIT RPS27L DIP2B LMNB2 BMP4 RAB3C CHCHD7 CCSER2 EXOC6 RRP12 ICE1 FZD6 GJA4 RTL10 PLPP6 TAX1BP1 NIP7 CHRNA1 PRRC2C ABCA6 EVA1C CCZ1B MLLT11 GCNT2 EEF1A2 PSPC1 PCGF6 PHLDA1 HSCB KCNQ2 NECAP2 AKIRIN2 TMEM158 RPL8 MYO5C GPR137C CD55 CD24 TK1 STX6 DAPK1 SLIRP XPNPEP1 EIF6 CIAO2B DIXDC1 NIBAN1 BMPER CEP290 HEBP1 CHSY3 NDUFS7 OSBPL10 LARP7 MYO1B IL1B LGMN UQCRH ZNG1E TMEM98 LAMA4 HDDC3 ATF3 TUBB4B CTTN TBC1D7 UBP1 UBE2D2 RABL3 PCDH7 ABRACL ADIRF ADGRL2 CALD1 PRPF40A ANKRD52 RNASE4 RASGRP3 NDUFV1 EZR CHMP4B CCL3L3 SENP7 CHAF1B AFG2B DHRS7B EEF1E1 PROSER1 FDPS ECD MRPS30 MID2 SLC25A10 CRY1 SCAND1 TMED9 UBA5 TFAM FBXO32 ANKRD39 FYN NME5 PRKCI GBE1 CH25H LDAH CAPZB MSC DLAT RPL18A DHX36 TRIB3 CAV2 EAF1 MAMDC2 PTMA TCN2 SERPINB2 DLD TAMM41 PSMB4 BCLAF1 HIPK2 AUTS2 C6orf58 MCM5 DPYSL2 CAVIN3 CXCL5 BHLHE40 POLR2K HARS2 MTHFD1L CHMP7 TGFBR3 SLC16A9 AMZ2 RABGGTB KIF21A CNOT6 STAT3 KHDRBS3 DNAAF2 MID1 NEXN RAN B4GALT7 RAB24 RRP1B CNPY2 IFT20 ZFP91 RPL19 RRBP1 SEC11C NEK6 SORD MRPL27 ERCC1 RGS12 CBR3 HAX1 ACLY IQGAP1 HAPLN3 SPTAN1 CYBRD1 UBXN2A CSF2 RARA HERC4 ALKBH6 RPS2 GTF2IRD2B WRAP53 ORC6 SMYD4 PRXL2A TMEM123 ATP5F1A ACTR3 CCT7 MSL3 EIF3M ALDH1B1 ASB3 MAEA MAN1C1 GALNT1 GALC KDELR3 TLR4 VASH1 DENND11 TUBGCP5 ELL2 IFT52 MRPS7 RBM12B CAPN2 SAMM50 DVL3 ZNF721 PLPP1 TAGLN VPS4B KIF4A TXNL1 TSPAN13 NOMO2 TOMM20 CASP2 SSBP2 PECAM1 PCTP PRIM1 APLN TRIM16 EPB41L3 MLEC JAZF1 PDS5A PIK3C2B MSMO1 CAMK1D ELOVL5 ZSCAN32 PPP2R2D CEBPZ ARHGAP28 FOXO4 LTV1 MACIR KAT2B GOLT1B BRD7 SLC16A12 RNF144B NAAA GNPDA1 SEPTIN10 TNRC6B ABCC4 HMOX2 ATG16L1 CTNNB1 POU4F1 H3-3B YTHDC1 FNBP1L TRAM2 RAB3IP STAT1 CTBS RRAS2 APOBEC3G PSMD3 DNAJB9 ZNF395 SDCBP PIK3R1 UTP15 NDUFA10 TBC1D14 TMOD1 RPL37 F8A1 POGLUT1 SERPINB1 AGAP3 ABCC5 ZNF146 P2RX4 CTSK CNBP CCL20 PEX11B NAP1L1 RAB21 ENPP4 MARCHF5 CXCL1 HNRNPH3 INTS2 CNN2 RIMOC1 TACSTD2 IMPA2 ALCAM VCL NUPR1 ERLEC1 MAFG RGS2 UGP2 HIGD1A FHIP1B RPL7L1 HPF1 DFFA DNAJC7 HIF1A IHO1 TM9SF3 SERTAD3 S100A10 C1orf115 POLR2C ZNF618 TUG1 DEFA1B WARS1 FOXRED2 NFKBIA BCAP31 IFI35 ARHGAP10 PCDHGB6 ABL2 GGCT ABCA1 NDUFS4 SUN1 HSPA12B ZNF322 TACC2 CRACR2B IL18 DCTN1 FKBP11 ATP1A1 PRICKLE1 ANKRA2 SMARCA5 BCCIP POLR2L HOXA5 ANKRD30B API5 HBEGF HAUS8 SEH1L PCYOX1L CALM1 POM121C TRIP6 TMEM88 KCNMB1 LDB2 PPT1 ARMCX5 TSR1 NCK2 TNFAIP3 RAPGEF5 MOB4 XRCC5 UBA6 KLHL6 SIVA1 DUSP6 ERRFI1 IL33 RIOK2 PATE3 DENR IL13RA1 INIP ATRN RPLP1 GPER1 VASP PSMB1 DLGAP5 BTBD1 ZFPM2 L3MBTL3 IRAK2 MYNN SNRK MRPL22 RPL6 MGAT4A TRAPPC6A ETS1 GINS2 CCT5 PODXL CENPE CFAP20 TSPAN3 ARPC1A SULT1B1 CCL8 KRTCAP2 UROD MAF ZNF791 MTHFD2 NAV2 TRMT112 MRPS23 HERC5 CCNB1IP1 EIF4G2 CTSH HNRNPA2B1 LATS2 CIAPIN1 GATD3 FAM156A PRRC1 EPB41L5 ALDH1A1 P4HA1 DSTN POMP HELLS CAND1 COL27A1 SLC22A23 FRMD4A TNFSF15 CBR1 H2AC19 AKR1C3 SNRNP27 TRIM37 ATG10 RPS15 APPL2 WDR74 POLR1C SLC25A14 LRRC1 MERTK HEATR6 ITSN1 TRAPPC11 LBH IRF6 EIF5 PLS3 CCL4L2 ZSCAN9 AJUBA HNRNPM SYAP1 ECHDC1 CTDSPL2 ATG7 SRSF10 CXCL8 PLAUR SDHAF3 RIPK2 FLRT2 MN1 C7orf25 SCOC POLR3A F2R BAD MTMR4 UHRF2 LMO4 ACKR3 NDUFAF5 CACYBP CCDC32 TRAFD1 ACAA2 SLC38A9 ICAM2 THAP10 RILPL1 STOM NUP54 RGS3 FUBP3 NDRG2 BIN1 NDUFS5 MAT2B CHMP2A CDK7 OTC FGF2 TRIP12 GJA5 RELL1 SMAP1 CD63 COX4I1 LYRM1 ARL6IP4 TSPAN6 PROS1 METTL25 CFAP36 CD276 SELENOF SERPINE1 XPR1 SLC7A2 PIM1 STXBP5 PWP1 CCN1 WLS MICAL2 SLC40A1 SPTBN5 FNDC3B SKIC3 TGFB2 TMEM214 IFI16 LIMCH1 AIDA ZNF254 AHR DYRK3 CPOX APH1B EXOSC3 CERK ABCG1 XXYLT1 CYB5A PARL JPT1 KLRG1 PTPRG PCDH19 MTRES1 ADPGK HYPK FYTTD1 NEURL1B FKBP1A PLSCR4 AP5M1 YIPF1 CLDN5 COX16 CYP4B1 HNRNPK PLEKHB2 TBC1D22A ACSL4 THBS1 SMS STK3 FOCAD FBXL3 INPP5A CYTL1 GUCY1A1 XRN2 BMPR2 CENPM H2AC20 ALDH7A1 NOAZFP HIBADH PLEKHA1 PSMA3 DCAF13 EIF4A1 TMEM204 BOLA3 DCP2 POLR2B NRG1 PNMA1 TEK IBTK UBE2D4 VPS37B SPSB1 CHST1 IL15 DCAF4 OSTF1 GAR1 AP1S2 MT1X MRPL30 FSTL3 TMEM43 BTG1 HMOX1 ZFAND6 NTN4 SNAP29 GMPPA LIPG PICALM ATP6V0B NIPA1 ATP6V1D GPAM CXCL6 RAB5A CAVIN2 ADSS2 CHD4 GPR4 SEMA4D ISCA1 TSLIG3A COA1 PGM5 TMTC1 TNFSF12 ADGRG6 ENO1 EMC8 C1orf50 PRDX5 SRRD FAU FSTL1 AP3M2 KDSR HEATR1 CAST CDC42 CUL4A UTP25 RPS6KA5 UBLCP1 SLC24A1 SLC39A8 F2RL1 ZFYVE27 PDSS2 DAP PALLD PHOSPHO2 TJP2 SBDS BNIP3L GABPB2 NME7 MT2A FEZ1 APOBEC3F PLXNA2 ABI1 SERPINE2 TMEM100 IARS1 TRIM13 SNCA NR3C2 SUGCT BOLA2 LANCL1 RHOBTB1 ZNF365 PLIN3 NME3 GDI2 NAIF1 FKBP3 CPQ CHST7 SMC4 SNU13 PLD2 FAHD2B DNAJC14 SLC25A13 DAG1 CCDC117 TANC2 KLF6 SDAD1 PLSCR1 DNM1L NUSAP1 DCTPP1 CTHRC1 ZBTB20 ESM1 COL4A1 IL6 CREB1 PPP2R1B NOL8 HMCES LCMT1 VCAM1 REXO2 CNRIP1 RPLP0 NAV1 GRPEL2 PLD1 GALK2 NCBP1 RUNX1T1 NFKBIZ DCPS NOP10 PDCD4 DNAJB11 SMC2 CD34 DKC1 FSAF1 PBDC1 MPDU1 TERF2 RAP2C RNF167 DPF2 CTBP1 KCNJ2 DKK3 HECW2 OIP5 CTPS1 LIPT1 BNC2 GADD45B RAB33B MAPKAPK5 METTL26 IFNAR2 CCL3L1 PIAS4 CHMP5 GTF3C6 B4GALT2 AKIP1 PQBP1 GPR68 TNFRSF25 ITGB3 PSMC4 ANGPT2 NOP14 FAM133B SGK1 ZBTB22 CDKN2D STK39 SMAGP DBNDD2 WNK1 LARP1 SH3RF3 SLC44A1 TFB1M SPRY2 FH RNF130 TUBB BPGM LDHB CLEC14A SESN3 DUSP1 ASXL1 USP38 DSTYK UVRAG PKIA STK38L NR2F1 C17orf58 AFAP1L2 PRR32 BUB3 ANAPC10 GOLGA5 GLA KIF1B ATP5MC1 SAR1A MAP3K5 ZMYM4 NOP2 NIPSNAP3A UBE2V2 SPG21 GABBR1 RPL9 GRSF1 SPRED1 SERPINB8 BCL2 CAPS SRGN PURB MRPL15 ATP1B3 GULP1 ADARB1 CCL15 MTMR6 DDX51 ZMYND8 CDCA7 OPRL1 AIRE DCUN1D4 MAP3K8 CCND2 BIRC2 ZSCAN31 HTRA1 ANKS1A STING1 CDKN1C TMEM140 WASF3 MYD88 RNF41 NDUFB9 NIFK HDGFL3 PDCD10 MYOM3 TMEM42 VPS37D GPX4 ST3GAL5 ABCE1
Column: supp_M113.028589_Supplementary_Table_3.xlsx-Sheet1-Unnamed_1
Caption: Supplemental Data

Genes (30): GRPEL2 CD55 MGARP KCTD12 ZNF365 MYO5C RGCC DENND11 FNDC3B C17orf58 IL6 MMP10 CXCR4 LIPG C6orf58 IL1B WSB1 EEF1A1 TNFRSF21 KIT NFKBIZ SELE MYRIP CTSK PMEPA1 PIK3C2B CHSY3 INIP BHLHE40 DKK1
Column: zjw2205.nxml--Gene_name
Caption: modulated in endothelial cells when co-incubated with ImP and FlP microparticles, respectively (see also **Table III**)  Genes regulated in HUVEC treated with ImP or FlP microparticles. The top 10 up- and down-regulated genes are shown for each microparticle subsetATP-binding cassette, sub-family G, member 1KIAA1147ZNF365BHLHB2IL1BLIPGFNDC3BCXCR4TNFRSF21Angiopoietin 2WSB1PIK3C2BCTSKC9orf80DKK1–SELEIL6OSAPC13orf15MMP10GRPEL2CHSY3CD55PMEPA1KITMinichromosome maintenance complex component 6C6orf58C17orf58KCTD12MYO5CNFKBIZMYRIPEEF1A1

Paper: PMC3734580
